Paper: PMC8605259
Source: Rummagene, which extracts columns of genes from supplementary tables. Genes are given as human symbols even where the study used another organism, and not in the table's order.

Column: mmc1.xlsx-Supp1-Unnamed_4
Genes (243): CDK5RAP2 GPX3 TPM4 PROZ CLSTN1 UBR4 SELL CP APMAP C6 F13B CFB APOA2 GP1BA CD5L HABP2 F11 NRP2 TTR C4BPB LBP FGG IGFBP3 SAA1 CNDP1 CA1 LGALS3BP SERPINA1 APCS VASN PI16 MASP1 PNPLA8 MST1 RAB7A CPN2 CDH5 BCHE PPIA APOL1 CPN1 NRP1 BTD PFN1 LCP1 SHBG ACTB HPR SERPINA4 ARAP1 SNCA PLG CLU DNM2 A2M OBI1 CASP14 SERPIND1 AZGP1 S100A9 APOC1 ADIPOQ LAMA5 C16orf46 C1QC COMP SERPINC1 IGF2 F7 A1BG LAMP2 CLEC3B CST3 LDHB AFM SORD TMSB4X F5 SERPINF2 PGLYRP2 APOA4 F10 PZP DBH SERPINF1 CFHR3 ABCA1 IGLL5 F9 MASP2 IGLL1 C8A CFH PLCB2 SERPINA10 C2 RNPEP PCYOX1 ARHGAP6 SERPINA5 FGB KLKB1 ITIH3 AHSG APOM ITIH1 HP CFHR2 CFI C9 PLTP TAGLN2 IL1RAP KNG1 PKHD1L1 PLXDC2 ITIH4 APOH C1QB C8B TF SERPINA3 HPX APOD FBLN1 C8G SERPING1 PPBP FN1 IGFALS CETP EFEMP1 ANG LCAT ROCK2 ATRN CD14 IGFBP4 PF4 TLN1 GC CFHR5 PKM ALDOA CFP C4BPA C7 GSN MAT2B APOE APOF PRAP1 LPA CPB2 HMCN1 C4A CD44 APOC3 VCL LYZ HRG CFHR1 TTN ATAD2 C1S GPLD1 FCGBP VTN TMEM198 ST3GAL6 BOD1L1 RBP4 PAFAH1B1 SELENOP SPSB4 FGA SPP2 TNXB GAPDH CA2 LRG1 C5 CILP2 PRG4 REG3A C4B FETUB HLA-A PROC LIMS1 LUM SERPINA6 CFL1 LOC102724971 C1R PTGDS F12 WDR13 FCN3 ACTN1 PON1 GALNT2 HBD TAX1BP3 CFD ZNF749 BLVRB SERPINA7 SEZ6L ORM2 PCOLCE2 APOC4 F2 TFRC ECM1 APOA1 HBB HGFAC ITGA1 PON3 PIGR C3 MBL2 C1RL TGFBI PRDX2 PROS1 C1QA AGT AMBP APOB FERMT3 F13A1 QSOX1 ASAP1 B2M ORM1 FLNA CHL1 MDH1 ITIH2 FCGR3A NPEPPS
